Source: Rummagene, which extracts columns of genes from supplementary tables. Genes are given as human symbols even where the study used another organism, and not in the table's order.

Genes (24): AHSG APOA2 APOA4 CHAMP1 CHGA DDB2 DDX49 H1-5 HMGA2 IGF2BP1 IGF2BP3 IGFALS IGLL5 KPNA2 KRT16 KRT17 KRT6C LAMA3 LOC102723407 MCM4 MCM6 MDK RACGAP1 SYK
Column: 12014_2016_Article_9128.nxml--Gene_symbol
Caption: in the context of RB, involvement of proteins in tumor progression. CHGA, AHSG, RACGAP1, IGF**2**  Immunohistochemistry scoring of 15 tumors and three control retina the details of scoring is described in “Methods” section0 (−)CHGAControlAHSGRACGAP1MDKIGF2BP1

Genes (5): AHSG CHGA IGF2BP1 MDK RACGAP1
Column: 12014_2016_Article_9128.nxml--Protein

Paper: PMC5080735
